Paper: PMC11327357
Gene lists read by software from the paper's tables and supplementary files (Rummagene). Names were converted to human gene symbols, whatever the organism studied; row order is not kept.

Column: 41531_2024_766_MOESM1_ESM.pdf-0-Surgery
Genes (5): AR C6orf15 PTPRF RHCE TG
